Paper: PMC7474523
Source: Rummagene, which extracts columns of genes from supplementary tables. Genes are given as human symbols even where the study used another organism, and not in the table's order.

Column: peerj-08-9847-s005.docx-0-Id; peerj-08-9847-s004.docx-0-Id
Caption: Similar results were seen in the validation group (**Table S3**)  The correlation between the expression of genes and the clinicopathological features of GEO-CRC  Click here for additional data file
Genes (6): AKR1C4, XDH, ADCY5, GPX3, SPHK1, NAT2
